Paper: PMC5459820
Source: Rummagene, which extracts columns of genes from supplementary tables. Genes are given as human symbols even where the study used another organism, and not in the table's order.

Column: 41598_2017_Article_3062.nxml--Gene
Genes (15): BCAR1, BMAL1, CDH13, HDGFL1, HNF1A, HNRNPUL1, HOXC4, MAD2L1, PRDM8, RHOA, TDRKH, TGFB1, TMED10, UMPS, ZNF827

Column: 41598_2017_3062_MOESM2_ESM.xls-Supplementary_Table_2-Unnamed_1
Caption: This approach identified a total of **1**  Supplementary tables 1–11
Genes (35): ABO, ADAMTS7, ANKS1A, APOB, BCAS3, CXCL12, EDNRA, FLT1, GUCY1A1, HDAC9, HHIPL1, IL6R, JCAD, KCNK5, KSR2, LDLR, LIPA, LPL, MIA3, MRAS, NOS3, PCSK9, PDGFD, PHACTR1, PLG, PLPP3, SH2B3, SMAD3, SMG6, SORT1, SWAP70, TRIB1, UBE2Z, WDR12, ZC3HC1

Column: 41598_2017_3062_MOESM2_ESM.xls-Supplementary_Table_4-Unnamed_14; 41598_2017_3062_MOESM2_ESM.xls-Supplementary_Table_4-Unnamed_22
Caption: This approach identified a total of **1**  Supplementary tables 1–11
Genes (14): ABCG5, ABCG8, APOE, CARF, CDHR4, HHIPL1, HNF1A, JCAD, LIPA, LPA, PCSK9, SH2B3, WDR12, ZC3HC1

Column: 41598_2017_3062_MOESM2_ESM.xls-Supplementary_Table_4-Unnamed_16
Caption: This approach identified a total of **1**  Supplementary tables 1–11
Genes (6): AGT, ATM, DOCK11, GGT1, GLYAT, UGT8

Column: 41598_2017_3062_MOESM2_ESM.xls-Supplementary_Table_5-Unnamed_10
Caption: This approach identified a total of **1**  Supplementary tables 1–11
Genes (54): ABO, ACYP1, ADAMTS7, AIDA, ATP2B1, ATXN7L2, BCAR1, BMAL1, BROX, CARF, CCDC97, CDH13, CELSR2, DHX36, EDNRA, EIF2B2, ESYT3, FAM117B, FAM177B, FES, FURIN, GGCX, HNRNPUL1, ICA1L, IL6R, IP6K2, LIPA, MAT2A, MIA3, MRAS, MRPS6, NBEAL1, NEK9, OASL, PDE5A, PDGFD, POC1B, PSMA5, PSRC1, REST, RPS6KL1, SLC5A3, SORT1, SPC24, SYPL2, TCF21, TDRKH, TGFB1, TMED10, UMPS, VAMP5, VAMP8, ZC2HC1C, ZNF827

Column: 41598_2017_3062_MOESM2_ESM.xls-Supplementary_Table_6-Unnamed_4
Caption: This approach identified a total of **1**  Supplementary tables 1–11
Genes (379): ABCG8, ABHD2, ABI2, ABO, ACAD10, ACOX1, ACVR2A, ADAMTS7, ADD3, ADH1C, AGPAT4, AIDA, ALDH2, AMIGO1, AMT, ANKRD1, ANKRD13B, ANXA9, APEH, APOB, APOC1, APOE, ARHGAP42, ARHGEF26, ARIH2, AS3MT, ATP2B1, ATP6V0A1, ATPAF2, ATXN2, ATXN7L3B, AXL, BACH1, BCAP29, BCAR1, BCAS3, BCL3, BFSP1, BMAL1, BMPR2, BNIPL, BORCS7, BRAP, BROX, BSN, C12orf43, C1orf122, C1orf56, C3orf18, C3orf62, CAMK2G, CAMKV, CARF, CARM1, CARS2, CAVIN1, CCDC167, CCDC97, CCNE2, CCR10, CDC123, CDH13, CDKN2A, CDKN2B, CELSR2, CELSR3, CEP120, CFDP1, CHAC2, CHCHD1, CMTR1, CNNM2, CNTNAP1, COASY, COG5, COL4A1, COL4A2, COL7A1, COPRS, CPNE7, CREG2, CTRB2, CUX2, CYP17A1, CYP20A1, CYP3A43, CYP46A1, CYP4F2, DAB2IP, DAG1, DALRD3, DDI1, DENND5A, DGKH, DHX36, DNAAF3, DOCK3, DOK5, DRC1, DRC3, DRG2, DSTN, DUS4L, DYDC1, DYDC2, DYNLRB1, EDNRA, EFCAB5, EHBP1, EIF2B2, ELFN1, ENSA, ERP29, FAAP20, FAM114A1, FAM117B, FAM177B, FBXL17, FBXO43, FCHO1, FES, FGD5, FGF5, FHL3, FHL5, FIGN, FIP1L1, FKBP8, FLT1, FN1, FNDC3B, FURIN, GABPB2, GEN1, GGCX, GGT5, GGT7, GID4, GMDS, GOLPH3L, GPR137C, GPR22, GRIK1, GUCD1, GUCY1A1, GXYLT1, HBP1, HDAC9, HDGFL1, HECTD4, HEMK1, HHIPL1, HNF1A, HNRNPUL1, HSD17B1, HTR7, ICA1L, IGF2BP1, IGF2R, IHO1, IL6R, IMPDH2, INA, ING1, INKA1, INPP5B, IP6K2, IPO9, ITGA1, ITGB5, ITIH4, JCAD, KALRN, KANK2, KCNE2, KCNK7, KIAA2012, KLHDC8B, KLHL35, LAMB2, LDLR, LIPA, LMOD1, LNX1, LPA, LPL, LRFN5, MAL, MANEAL, MAP1S, MAP3K11, MAP3K4, MAP3K7CL, MAP9, MAPKAPK5, MAPRE2, MAT1A, MAT2A, MC4R, METTL16, MIA3, MINDY1, MLH3, MLLT11, MLX, MMAA, MMP13, MNT, MRAS, MRPL38, MRPL9, MSL2, MTAP, MTF1, MTMR3, MYO15A, MYO7A, N4BP2L1, N4BP2L2, NAA25, NAGLU, NAV1, NBEAL1, NCK1, NCKIPSD, NDUFAF3, NDUFAF6, NECTIN2, NEK9, NICN1, NOA1, NOP58, NOS3, NT5C2, OASL, OAZ3, OTX1, P4HTM, PAK1, PARP12, PCCB, PCNX3, PCSK9, PDE3A, PDLIM5, PDS5B, PFKFB4, PHACTR1, PHB1, PLCG1, PLEKHH3, PLG, PLPP3, POLR2B, POLR2K, PPHLN1, PPP2R2A, PPP2R3A, PREX1, PRIM2, PRKAR2A, PRMT8, PRXL2A, PSMC3IP, PTPN11, PTPRT, QARS1, QPCTL, QRICH1, RAPH1, RASGEF1B, RELA, REST, RETREG3, RFT1, RHOA, RNF123, RNF19A, RORC, RPL13, RPP30, RPS3, RRBP1, SAYSD1, SBF2, SCUBE2, SELENOI, SF3A3, SFMBT1, SGSM2, SH2B3, SIPA1, SLC22A2, SLC22A3, SLC22A4, SLC25A20, SLC26A4, SLC26A6, SLC35G2, SLC45A4, SMAD3, SMARCA4, SMC6, SMG6, SMUG1, SNRPD2, SPAG1, SPECC1L, SPG7, SPHKAP, SREBF1, SRR, ST6GALNAC1, STAG1, STYX, SUMO1, SUMO4, SWAP70, TAB2, TAGLN2, TARS2, TBXAS1, TCF21, TCTA, TDRKH, TENT5A, TEX2, TGFB1, TIMM29, TLR1, TLR6, TMED10, TMEM116, TMEM170A, TMEM41B, TMEM91, TNR, TNS1, TOM1L2, TOMM40, TOP1, TRAFD1, TRAIP, TRIB1, TRIM47, TRIM65, TSPAN14, TSPAN16, TSR1, TUBG1, TUBG2, UBA52, UBA7, UFL1, UMPS, UNC13D, UPB1, UQCRC1, USP10, USP19, USP4, USP48, VAMP5, VAMP8, VEPH1, WBP1L, WBP2, WDR12, WDR6, YAF2, YIPF2, YRDC, ZC2HC1C, ZC3H12D, ZC3HC1, ZCRB1, ZEB2, ZHX3, ZNF827

Column: 41598_2017_3062_MOESM2_ESM.xls-Supplementary_Table_6-Unnamed_5
Caption: This approach identified a total of **1**  Supplementary tables 1–11
Genes (378): ABCG8, ABHD2, ABI2, ABO, ACAD10, ACOX1, ACVR2A, ADAMTS7, ADD3, ADH1C, AGPAT4, AIDA, ALDH2, AMIGO1, AMT, ANKRD1, ANKRD13B, ANXA9, APEH, APOB, APOC1, APOE, ARHGAP42, ARHGEF26, ARIH2, AS3MT, ATP2B1, ATP6V0A1, ATPAF2, ATXN2, ATXN7L3B, AXL, BACH1, BCAP29, BCAR1, BCAS3, BCL3, BFSP1, BMAL1, BMPR2, BNIPL, BORCS7, BRAP, BROX, BSN, C12orf43, C1orf122, C1orf56, C3orf18, C3orf62, CAMK2G, CAMKV, CARF, CARM1, CARS2, CAVIN1, CCDC167, CCDC97, CCNE2, CCR10, CDC123, CDH13, CDKN2A, CDKN2B, CELSR2, CELSR3, CEP120, CFDP1, CHAC2, CHCHD1, CMTR1, CNNM2, CNTNAP1, COASY, COG5, COL4A1, COL4A2, COL7A1, COPRS, CPNE7, CREG2, CTRB2, CUX2, CYP17A1, CYP20A1, CYP3A43, CYP46A1, CYP4F2, DAB2IP, DAG1, DALRD3, DDI1, DENND5A, DGKH, DHX36, DNAAF3, DOCK3, DOK5, DRC1, DRC3, DRG2, DSTN, DUS4L, DYDC1, DYDC2, DYNLRB1, EDNRA, EFCAB5, EHBP1, EIF2B2, ELFN1, ENSA, ERP29, FAAP20, FAM114A1, FAM117B, FAM177B, FBXL17, FBXO43, FCHO1, FES, FGD5, FGF5, FHL3, FHL5, FIGN, FIP1L1, FKBP8, FLT1, FN1, FNDC3B, FURIN, GABPB2, GEN1, GGCX, GGT5, GGT7, GID4, GMDS, GOLPH3L, GPR137C, GPR22, GRIK1, GUCD1, GUCY1A1, GXYLT1, HBP1, HDAC9, HDGFL1, HECTD4, HEMK1, HHIPL1, HNF1A, HNRNPUL1, HSD17B1, HSPB9, HTR7, ICA1L, IGF2BP1, IGF2R, IHO1, IL6R, IMPDH2, INA, ING1, INKA1, INPP5B, IP6K2, IPO9, ITGA1, ITGB5, ITIH4, JCAD, KALRN, KANK2, KCNE2, KCNK7, KLHDC8B, KLHL35, LAMB2, LDLR, LIPA, LMOD1, LNX1, LPA, LPL, LRFN5, MAL, MANEAL, MAP1S, MAP3K11, MAP3K4, MAP3K7CL, MAP9, MAPKAPK5, MAPRE2, MAT1A, MAT2A, MC4R, METTL16, MIA3, MINDY1, MLH3, MLLT11, MLX, MMAA, MMP13, MNT, MRAS, MRPL38, MRPL9, MSL2, MTAP, MTF1, MTMR3, MYO15A, MYO7A, N4BP2L1, N4BP2L2, NAA25, NAGLU, NAV1, NBEAL1, NCK1, NCKIPSD, NDUFAF3, NDUFAF6, NECTIN2, NEK9, NICN1, NOA1, NOP58, NOS3, NT5C2, OASL, OAZ3, OTX1, P4HTM, PAK1, PARP12, PCCB, PCNX3, PCSK9, PDE3A, PDLIM5, PDS5B, PFKFB4, PHACTR1, PHB1, PLCG1, PLEKHH3, PLG, PLPP3, POLR2B, POLR2K, PPHLN1, PPP2R2A, PPP2R3A, PREX1, PRIM2, PRKAR2A, PRMT8, PRXL2A, PSMC3IP, PTPN11, PTPRT, QPCTL, QRICH1, RAPH1, RASGEF1B, RELA, REST, RETREG3, RFT1, RHOA, RNF123, RNF19A, RORC, RPL13, RPP30, RPS3, RRBP1, SAYSD1, SBF2, SCUBE2, SELENOI, SF3A3, SFMBT1, SGSM2, SH2B3, SIPA1, SLC22A2, SLC22A3, SLC22A4, SLC25A20, SLC26A4, SLC26A6, SLC35G2, SLC45A4, SMAD3, SMARCA4, SMC6, SMG6, SMUG1, SNRPD2, SPAG1, SPECC1L, SPG7, SPHKAP, SREBF1, SRR, ST6GALNAC1, STAG1, STYX, SUMO1, SUMO4, SWAP70, TAB2, TAGLN2, TARS2, TBXAS1, TCF21, TCTA, TDRKH, TENT5A, TEX2, TGFB1, TIMM29, TLR1, TLR6, TMED10, TMEM116, TMEM170A, TMEM41B, TMEM91, TNR, TNS1, TOM1L2, TOMM40, TOP1, TRAFD1, TRAIP, TRIB1, TRIM47, TRIM65, TSPAN14, TSPAN16, TSR1, TUBG1, TUBG2, UBA52, UBA7, UFL1, UMPS, UNC13D, UPB1, UQCRC1, USP10, USP19, USP4, USP48, VAMP5, VAMP8, VEPH1, WBP1L, WBP2, WDR12, WDR6, YAF2, YIPF2, YRDC, ZC2HC1C, ZC3H12D, ZC3HC1, ZCRB1, ZEB2, ZHX3, ZNF827

Column: 41598_2017_3062_MOESM2_ESM.xls-Supplementary_Table_10-Unnamed_17
Caption: This approach identified a total of **1**  Supplementary tables 1–11
Genes (346): ABCF2, ABCG5, ABCG8, ABI2, ABO, ACAD10, ACADS, ACP5, ACSBG1, ADAMTS13, ADAMTS7, ADTRP, AGPAT4, AHCYL2, AK8, AKNAD1, ALDH2, ALDH8A1, ALX3, ANAPC10, ANGPTL6, ANGPTL8, ANTXR2, ANXA9, APOB, APOC1, APOE, ARHGAP10, ARHGEF7, ARNT, ASIP, ATF7, ATP2B1, ATP5MC2, ATP5PO, ATXN2, BATF, BCAS3, BCKDHA, BCL11B, BEGAIN, BICDL1, BMAL1, BMP3, BMPR2, BRAP, BRD3, BRIP1, BSN, BSND, CALCOCO1, CAMKMT, CCDC63, CCDC85C, CD28, CDH13, CDKN2A, CDKN2B, CELSR2, CFAP251, CFAP299, CFAP77, CFDP1, CH25H, CHRNA3, CHRNA5, CHRNB4, CKM, CLIC6, CNTN4, COL4A1, COL4A2, COPB2, COPZ1, CRCT1, CRTC3, CSF1, CSGALNACT1, CTLA4, CTSH, CUX2, CXCL12, CYB561D1, CYP20A1, CYP2A6, CYP2B6, DAB1, DAG1, DBH, DCD, DCST2, DCUN1D5, DEGS2, DENND4B, DLST, DMAC2, DMRTA1, DNAH6, DNM2, DOCK6, DUSP10, DYNC2H1, EDN1, EDNRA, EFNA1, ELAPOR1, EPS8L3, EVL, EXOC3L2, EYA4, FA2H, FAM117B, FAM177B, FAS, FERD3L, FES, FGF5, FLG, FYB2, GATAD2B, GBA1, GCN1, GIMAP2, GIPR, GLG1, GLIS1, GNAT2, GPR61, GRIK5, GUCY1A1, HAAO, HDAC9, HDGFL1, HECTD4, HHIPL1, HIVEP1, HNF1A, HOXC12, HOXC13, HOXC6, HPD, HYKK, ICAM1, ICAM5, IDH2, IFNA6, IFNAR1, IFNE, IFNGR2, IFT43, IGF2R, IL6R, ILF3, INTS10, IP6K2, IQCH, IREB2, IRS2, JCAD, JDP2, KALRN, KCNC4, KCNE1, KCNE2, KCNH2, KCNN3, KDM2B, KDM3A, KIF20B, KITLG, KLF14, KLHDC8B, LAPTM4A, LCE1E, LCE3A, LCE3D, LCE3E, LCE5A, LDAH, LDLR, LEF1, LIPA, LPA, LPL, LRATD2, LTBP2, LYZL1, LYZL2, LZTS1, MAD2L1, MAN2A2, MAP2K5, MAP3K4, MAP3K8, MIA3, MMP12, MNT, MON1A, MPHOSPH6, MRAS, MRPL37, MRPS22, MRPS6, MST1, MTAP, MTHFS, MTSS1, MUC1, MYL2, NAA25, NACA2, NBEAL1, NCKAP1L, NECAB2, NECTIN2, NME9, NOA1, NOS3, NR3C2, NRF1, OASL, OPA3, P2RX7, PANK1, PARVA, PCSK9, PDE4A, PDGFC, PDGFD, PHACTR1, PLG, PLPP3, POLR1F, POLR2B, PPM1B, PPP1CC, PRC1, PRDM5, PRDM8, PRKAA2, PRKAG2, PRKCE, PRKG2, PRKN, PRL, PRMT9, PSMA4, PSMD9, PSRC1, PTCD3, PTH, PTPN11, PVR, QPCTL, QTRT1, RANBP9, RAP1GAP2, RARG, RARRES2, RASGEF1A, RASGRF1, RASSF10, RBM5, RBM6, RHOB, RNLS, RORC, RPA1, RPL6, RPS6KB1, RSPH6A, RTN2, RUNX1, RXRA, S100A5, SDC1, SEMA6C, SGK1, SGSM2, SH2B3, SH2D4A, SH2D6, SLC10A7, SLC22A1, SLC22A2, SLC22A3, SLC39A1, SLC44A2, SMAD3, SMAD6, SMARCA4, SMG6, SOD2, SORT1, SOX14, SOX4, SP1, SP7, SPC24, SPINK2, SPON1, SPPL3, SPTBN4, SRP72, SRR, SSBP3, SV2B, SVIL, SYNPO2, TBX2, TBX4, TCF21, TCHH, TCTN1, TDO2, TEAD1, THADA, THEM4, TMED10, TMEM176A, TMEM184C, TOMM40, TRAFD1, TREX1, TRIAP1, TRIB1, TSC1, TTC29, TTLL5, TWIST1, TYK2, USP24, VAV2, WDR12, WDR59, WTAP, ZC3HC1, ZEB2, ZNF180, ZNF224, ZNF230, ZNF285, ZNF433, ZNF438, ZNF774, ZNF827
